Source: Rummagene, which extracts columns of genes from supplementary tables. Genes are given as human symbols even where the study used another organism, and not in the table's order.

Genes (5): ARR3, CRX, GAPDH, OPN1MW, RHO
Column: NIHPP2023.04.12.536565v1-supplement-1.pdf-0-Unnamed_0; nihpp-2023.04.12.536565v1.pdf-0-Unnamed_0
Caption: of the CEP290 KO cells by immunocytochemistry, unlike in the isogenic control RPE1 cells (**Supplementary Figure 1**)

Paper: PMC10187159
